Paper: PMC11905632
Source: Rummagene, which extracts columns of genes from supplementary tables. Genes are given as human symbols even where the study used another organism, and not in the table's order.

Column: 12985_2025_2690_MOESM2_ESM.xlsx-HCV-vs-Ctrl-Gene_Name; 12985_2025_2690_MOESM2_ESM.xlsx-chronic_HCV-vs-HCV-Gene_Name
Genes (1726): QPCT, LPL, NPM1, KRT78, HPSE, GAL3ST4, LOC102724971, DDB1, IFITM1, MMP14, NHERF1, FLNA, DNAJA1, ICAM3, TFRC, C1S, UQCRC1, CPNE7, SOD2, SH3BP2, MNDA, FCN1, MTSS1, GPR141, CYBB, ANGPTL4, PRPF19, GPLD1, FEN1, KATNAL2, WIPF1, MBL2, IFI16, TPM3, PAEP, TAOK1, PLEKHF2, EIF3D, PSMA7, LIPC, GNL1, KRT17, PF4V1, GNG3, FTH1, RP2, GMIP, MAP1S, HDAC2, MXRA5, C8B, SH3KBP1, HNRNPH2, LEFTY1, ITIH5, OLA1, SLC27A5, BASP1, PSMA6, LGALS1, TNS1, PURA, SERPINE2, NUCB2, SEPTIN9, ARPC3, PHB1, STK10, CMAS, PRKCSH, PSMD2, F9, CASP14, CCK, CSNK1A1, HMGB2, OSTF1, DAG1, FKBP15, MARK2, HNRNPH3, PLA1A, IRAG1, YWHAZ, GASK1B, ACTR3, ANXA4, TBXAS1, APOE, DLAT, VASP, DNAJC3, DPP4, UBA1, CDC37, CST4, CP, SLC25A5, TRA2B, LIMS1, SELENBP1, PDIA4, CALU, TBCA, RAB11A, NTS, VIT, RNF126, PECAM1, SOD1, MYH7, FCN2, RAB10, GPX1, PIP4K2A, VCP, PIGR, TUBB2A, SRP14, GPR37, ORM1, G6PD, RAI14, TMED8, ACP1, F12, EPB41, SASH3, PDIA3, H3C12, ACP5, DCD, SUB1, TGM2, C4B_2, CNN1, HMBS, DDX39B, FBXO7, XRCC5, CDH2, FHOD1, LMAN2, HLA-C, NSFL1C, SPP1, SERPINF2, PRKAR2A, CKB, SFRP4, TRIP10, HEPACAM2, PGLYRP2, SUN2, GEMIN4, MAPRE1, VDAC1, MMRN1, HGFAC, CLEC11A, RGS18, SERPINA1, RPS17, CHID1, KRT16, MRE11, SRSF5, RHOB, MMP8, CAND1, MDH1, SNX5, HBG2, PIP4K2C, CCR9, ALDH1A1, LBP, MACROH2A1, STAU1, RETN, HNRNPAB, LUM, CCDC126, IPO7, TWF2, CCDC3, EIF3J, AKAP12, ANTXR1, LIPA, HSPD1, SSR4, LTBP1, EBI3, ATP5PO, CHGB, SPTB, FGA, USP9X, MLEC, GPX4, ATP6V0D1, PRDX3, ACADM, VTN, BLMH, PPP1R12A, PODN, CCT8, SELL, CETP, NCAPD2, ANG, RASA3, RAP2B, NUCB1, A1BG, PSIP1, TUBA1C, VPS4A, ARG1, PAFAH1B1, IGF1, RPL28, TNFSF10, CBX1, SERBP1, SKAP2, IQGAP2, PPP2R5A, SULT1A1, C1RL, C4BPB, BTK, C1QBP, HSPA8, SMARCA5, RPL27A, EIF4G1, RPL19, PPP1R11, PEBP4, SERPINB1, HP1BP3, BIN2, STXBP5, PLEKHO2, SH3BGRL3, CC2D2B, USP15, LCAT, ABCE1, APOC2, ZYX, VNN1, PPP1CB, BDP1, LCP2, RPL13A, SHOC2, EIF2S2, CCT5, DDRGK1, FERMT3, SDHA, EXOC2, CS, HDGF, BCL2L11, VCL, ACTB, FCN3, CAT, GLB1, HSP90AB1, ANP32A, THRAP3, PACS1, MNAT1, ECE1, EIF4B, ADAMTS8, C7, GSTA1, HBB, MCTS1, RBM3, RPS8, KRT1, EEF1E1, KRAS, ASPH, ARHGAP18, PRKACB, FBLN7, PDCD10, PPP1R3A, LRRC59, PLG, MYH2, ETFB, RAB6A, DRAP1, COPS5, CAPZA2, DBNL, CAMP, PROZ, EPRS1, COPS2, AHNAK, CHRDL1, APLP2, YME1L1, FLG2, S100A12, ELMO1, IL7R, COL18A1, CNDP1, VCAM1, TPP1, RPL6, PRPS1, DDX3X, PPIB, COPS3, HMGN1, UGP2, VASN, EIF3I, AKR7A2, LMNB2, SORL1, NT5C2, FBP1, PLXDC2, PROB1, PSMA5, NCF4, HEBP1, KCNJ11, GSPT1, ASS1, RBM25, GGCT, HNRNPA3, CRYAB, ADAMTSL3, LRRC47, MYO18B, CCDC6, TUBB6, LSR, CEACAM8, GP5, MAPRE2, MARCO, CTSW, RGS12, ADAM10, OAF, FN1, FKBP3, RIC8A, CTRC, GP1BA, PSMA1, FAH, AHCY, TSKU, TAGLN, RPS12, EIF3F, LARP1, GP1BB, F2, CCT7, CLIC4, CPQ, RPL7A, ACSL4, CHAD, GYS2, CTSV, PLBD1, COL15A1, EP300, EIF4A1, C8G, CDK12, ARPC4, GLUD1, VWF, CEACAM6, GCG, SYNCRIP, OSBPL2, CDH13, CD63, DDX54, GART, KRT4, DOCK2, TMED10, AHSA1, CLEC3B, FLG, THG1L, ACTN4, SRI, HMCN2, SET, PABPC1, SEPTIN2, RBP4, FABP1, ITLN1, INF2, EXOC1, TRIO, LOXL1, EIF2B5, PSMB4, HUWE1, DNAJB4, DAZAP1, EIF3L, RBMX, PWP1, HSPA1A, CFH, RALB, ERH, TPM4, NEK7, MPO, UBR4, EIF5B, ANP32B, BZW2, PLTP, RPSA, SEMA3B, CHMP4B, ATAD2, MPP1, WAS, ATAD3B, FCGR3A, PRSS3, TPPP3, APEX1, RPL32, SPARC, PTGES3, ITIH4, ARHGEF2, RPS13, STK4, FYB1, CFHR5, TAOK3, HGS, HYAL1, ISOC1, YWHAB, CYFIP1, LSM3, FCMR, ASPN, ARAP1, UBE2H, CES1, LGALS3BP, ABI1, BTF3L4, RPS24, GIMAP4, OLFM4, TOP2B, MYL12B, EFTUD2, TLN1, GAS6, ILK, DNAJC11, PIP, PRDX6, ODR4, C8A, KRT10, ATP10D, RPL21, ILF3, RAC1, KRT77, ERBIN, PADI4, PRKCD, CORO1C, LFNG, H1-3, RANGAP1, ADH4, ARF4, SEPTIN7, RPL10, EWSR1, MAPKAPK2, SRSF3, ATP5F1A, RHOA, RNASE4, APOC1, EEF1B2, HRG, CALCOCO1, CTSH, BRK1, IGFBP3, EEF1A1, MYH9, RPL14, GNPTG, PPP6R1, RASGRP3, DNM1L, WASF2, RAB1A, KRT8, GNAI2, IGLL1, KRT13, EXOC4, CES4A, TRIM4, PF4, TINAGL1, UBE2D3, SAA2, PLIN1, HSPA4, TXN, RTN4, TCP1, ANXA5, HNRNPC, CUL3, MFGE8, HERC2, RPL24, NPNT, INHBC, KRT6A, PON1, ECM1, NRBP1, FGL2, DEFA1B, ACBD6, PLEK, MYO18A, DSTN, HMGB3, HNRNPM, QSOX1, SSBP1, HLA-A, TUBB4B, AHNAK2, LDHA, RPS7, RPS19, AGT, RPS14, PSMB1, DIAPH1, GPI, ASAP2, PGRMC1, GOLM1, CHMP4A, IL1RAP, CPVL, EIF2S3, SERPING1, MSN, KRT5, PCSK1N, URB2, TJP2, HMGCL, CCDC197, PAM, RPL12, ALYREF, COL12A1, SLAIN2, GCA, MMP2, UBE2R2, ARF5, HNRNPD, BPI, LUC7L2, COX4I1, MINPP1, MPIG6B, SZT2, MYOC, RPS6KA1, RAB5A, DRG1, CYB5R3, TTK, HTRA1, SNRPD2, ITGB1, RPL31, GSTK1, RSL1D1, RPL35, DHX9, SNX6, VPS29, TIMP3, GALNT16, SNRPB2, PTGDS, RPL18, CPN1, SARS1, PEBP1, SAA4, ARFIP1, TIMP2, YBX3, HNRNPR, MICU1, VCAN, COX5B, RNH1, RAB6B, DDX1, PRAP1, MYCBP2, MYLK, CLNS1A, ANXA6, EIF4H, SEPTIN5, CNN2, HSD17B4, ERP29, TCN1, RBM39, GRHPR, IGFBP2, RTCB, FBN1, EIF2B3, S100A8, RPL5, KLKB1, CYB5B, RPL3, LEP, S100A7A, GOT2, RPS6, SCGB3A1, BCHE, OSBPL8, BAG1, SNRPE, AP3D1, RPL15, SOD3, NPY, GAL, RASGRP2, SEPTIN6, SLFN12L, IBTK, RPS25, SERPINA7, GRK6, RAB21, FGFBP2, ARPC1B, TARS1, CHGA, ARHGAP15, LZIC, AADAT, GLG1, NUCLEOLIN, HEXB, FN3K, OMD, TAGLN2, ZG16, H6PD, LPA, TUBGCP3, LDHB, PSME1, DROSHA, MMP15, COLEC11, NCKAP1L, LBR, RARRES2, HP, C4BPA, SPCS2, APOA5, PPBP, POFUT1, ANXA2, APOL1, ALB, C4A, CSTB, CORO1A, RPS5, SRSF1, IDH1, COL14A1, WDR44, PABPN1, OBSCN, GLRX, SERPINA5, RAB8B, PRPF8, PLEC, CAPN7, GP9, ELN, PCBP1, PRSS1, HNRNPU, HNRNPA0, PGLYRP1, PTX3, EIF3G, BLVRB, RABL6, RGS10, OGN, S100P, PRG4, SULF2, YWHAG, UBE2V1, CALM1, AIDA, EIF4G2, SFPQ, DDX17, ANOS1, RAB2A, RNASE6, BPIFA1, TOMM34, GAPVD1, ANXA11, MAP1B, HDLBP, TRA2A, CCDC124, NEUROD4, NDNF, COCH, PIN1, RTN4IP1, APOD, DCAF8, MST1, SPDYA, PCOLCE, RALY, ZBED4, ICAM2, PRDX1, RPS9, SSC5D, VEGFC, DDX5, CKM, CAP1, SNX2, A4GALT, SERPINA4, DTD1, RSU1, HSPE1, HNRNPH1, SEMG1, IHH, SMC1A, PPIA, ZC3HAV1, EEF1G, CYBA, STX11, FUT8, LYZ, FCER1G, ITGB2, HBG1, FPR1, CA2, PRTN3, CTSB, TAC3, DSP, VNN2, RPS23, CTPS1, HADHB, PTGFRN, HABP2, PNPLA8, APOA1, ARPC2, GLIPR2, KRT7, ENO1, HBS1L, TRAPPC4, HSP90AA1, RNASE3, H1-0, YBX1, AK1, GSR, FYN, CHI3L1, RPL13, VIM, NEURL2, WDR97, PPP2CB, HYOU1, ITGB3, EPX, MAT2B, C1QB, PNKP, PDAP1, OS9, SIL1, LCN2, PGK1, PLIN2, RWDD1, APCS, NONO, CSRP1, CCT6A, PDLIM7, RASAL3, SUGT1, ALDOB, TOR1AIP1, FBL, DNAJB2, GPC1, SERPINA6, SPARCL1, MAN1A1, THBS1, CCDC80, SVEP1, CHRDL2, PCSK9, ANGPTL8, PRAM1, UBE2O, CD36, ACSL1, BPIFB1, SUMO2, PRPSAP2, B2M, RPL7, ARHGDIB, APOH, PCSK6, DHX15, MEPE, C6, CFB, XPNPEP1, HMGB1, LTBP3, ARSB, PLA2G7, THBS4, MGAT1, IGFBP1, FLOT2, ACBD5, PBXIP1, PPP4R3A, RGS19, DDOST, CFHR1, SERPINE1, NAMPT, SCCPDH, PPP6C, FABP5, CD44, SLC39A10, JSRP1, CAPN2, AFM, MATN2, F11, ELAVL1, HSPA5, PPP1CC, TUBA4A, EIF2AK2, TUBB1, FRMD6, ARHGAP4, SPP2, MDH2, C1QC, GSN, PROS1, EHD3, CDH1, CD47, SCGB1A1, APOF, APOM, ADAMTS13, EIF2S1, CILP, CCT2, H1-4, FETUB, ARIH2, RDX, MMP9, KLC1, PSMA3, PLXNA4, FAM50A, HADHA, HSPG2, MIF, FCHO2, RPS18, UMPS, F10, CPXM1, CNKSR3, AEBP1, SLC2A1, SERPINF1, FRZB, EPS15, TGM1, TYMP, SNRPB, EMD, VAT1, METAP2, EIF3CL, COL6A2, HBD, TMEM109, INHBE, CTSC, POSTN, RPL17, GMPS, DYNLL1, CTSS, FCGR3B, NUP205, PDIA5, PDLIM1, REG4, GGTA1, TRIM33, ITGAM, S100A9, TTR, HNRNPA1, SSB, COPS4, RRBP1, ILF2, OXSR1, SLC2A3, VPS16, DECR1, KIF5B, KRT2, NCOR2, ANGPT1, WNK1, MYH11, BANF1, ELOB, SRPX, DNAJA4, ORM2, GGH, RPLP2, ACTR2, RANBP1, RFC1, APMAP, P4HB, CTSF, MAGOH, ADD3, PURB, SPON1, VDAC3, CFHR3, NRGN, ITGA6, RAB14, GPX3, PFN1, CALML5, PHB2, DENR, XRCC6, LECT2, WDFY4, PRNP, U2AF2, CSK, RAB8A, LCN1, EIF5A, SH3GL1, CDSN, FAM180A, TMOD1, LUC7L3, GPNMB, LPIN2, TNC, G3BP1, SKP1, RAD50, ALG1, C5, PRELP, EPB41L2, RAB27B, ECH1, COL6A1, H3-7, ARF6, IGFBP7, PARVB, RPL23A, CLU, PGM1, DCAKD, FBLN1, CFP, RPS3A, IRAK4, FMNL1, EEFSEC, CMTM5, PTP4A2, NUMB, LOX, CDC42, EIF4A3, PSME2, CD177, ZNF534, PROCR, ATP1B1, CXCL12, BST1, TPI1, COTL1, LSM2, RCC2, PRKCB, PHLDA1, MAP2K3, SDC4, KPNB1, IBA57, XIRP2, MIA3, UBE2N, C1R, GNB2, ARF3, H2AZ1, GALNT2, VPS4B, COLEC10, SNX3, TREML1, PFKL, SLC25A4, THBS2, PKM, PDHB, SNRPD3, DIPK2A, EIF2B4, ARHGAP45, HBA2, SPINK5, NEXN, ATP5F1B, CTSD, CTSL, TUBA8, RPLP0, ATP9B, MYL1, USP47, CNP, RPL23, PTPN6, FECH, GAPDH, SERPINB3, PRKAR2B, RPN1, SBSN, SH3GLB2, SCPEP1, BRD4, GYS1, CAPN1, CNRIP1, SIGLEC14, NOTUM, CALD1, RPTOR, JCHAIN, PTPRC, TALDO1, ATP5PB, FGFR1, EIF2B1, CHST7, ESYT1, HIBADH, ANTXR2, PAK2, PA2G4, DNAJB11, NSF, DCN, NWD1, CHL1, NAPA, ARPC5, KARS1, CD99, KRT80, IGFBP5, FANCE, DMKN, LGALS7B, S100A11, C2, F13B, SEPTIN11, RO60, CPN2, NRDC, GOLIM4, CIRBP, KRT75, DPT, ATP11C, WARS1, DYSF, HRNR, CTSA, CHST13, CA1, LTF, SPON2, RNPS1, SNRNP200, SRP54, CD74, F11R, F5, ACADVL, ADGRE5, TGM3, FGB, GDI2, LAMA5, CUX1, SRSF2, TGFB1, ESD, ARHGEF1, DNM2, ITIH2, EEF1D, NACA, COL6A3, CTTN, PCYOX1, CARD9, PITHD1, PDCD5, GSDMA, U2AF1, PFKM, TTN, RTRAF, SPTA1, KRT9, CBX3, EIF2B2, MYL2, EIF1AY, OIT3, NIPBL, APP, SAA1, RAB5C, ANKRD26, APRT, SCGB3A2, ATP1A1, SNED1, LYPLA1, YARS1, SCG2, LGALSL, EFEMP1, ALOX5AP, TGFBI, ACTBL2, PARP9, PDIA6, CHST14, CD5L, CAVIN2, S100A7, ROCK1, MASP2, TFPI, PKLR, OLFML3, SRSF6, PHLDA3, EIF5, TNFSF13, SFTPB, JUP, C1QA, SRSF7, DNAJB6, H1-10, HPX, RAC2, H2BC1, ERLIN1, FBXO15, RTN3, PPP1R7, ST6GAL1, CDH5, STOML2, RPS20, MYH1, CDC5L, TNNI2, TOR1A, TSLIG3B, NME2, NDUFS7, RPS6KA3, RAB1B, PARK7, SYK, CRP, GRAP2, TPM1, BRMS1, TNXB, GMPR, CLIC1, LIPG, ANXA7, PLCH1, EXT1, CARHSP1, SQOR, PCBP2, BLVRA, NAP1L4, ELOC, YWHAH, HOMER2, COPS6, KNG1, CST3, NMT1, DNAJC9, EIF3E, NME1, YWHAE, F7, PCMT1, KRT6B, PLP2, SND1, UBR2, VAV1, GPD1, CARS1, SRP72, DNAJC8, PLOD1, GHRL, BTAF1, DDX46, TLR9, HNRNPA2B1, RNF40, EPB42, PMVK, ADAMTS5, PRPSAP1, ERFE, GC, PYM1, SLC25A3, KRTDAP, PDGFC, HSPA2, ARL3, EIF3A, CSTA, RAB7A, SRPRA, HNRNPL, PRKACA, CAPZA1, PDCD6IP, PDCD4, LSP1, SMC2, C1orf56, KHDRBS1, TTC24, ALDH2, MMP1, SMCHD1, BDNF, BZW1, CLINT1, IQGAP1, CTSZ, INPP5D, DSG1, CRISPLD2, SRGN, STK39, ITIH3, TSC22D4, EZR, SMARCC1, LMNB1, USP14, ACTN1, APOC4, PTPRJ, YWHAQ, GMFB, PAK6, FLOT1, SMARCD3, PPME1, SERPINC1, DHRS7, AHSP, LGALS3, CPB2, MYL3, UBE2I, SERPINB12, TMA7, GSTO1, DNAJB1, DEK, RPL29, RILP, LMNA, RHOG, SAMHD1, AZU1, C9, DRG2, GPS1, SNX1, IDH2, RPL22, ANXA1, EHD1, UQCR11, GANAB, FST, WASHC3, TCEA1, DCTN1, PGAM1, BGN, A2M, PGD, FH, F13A1, PSMD4, RPS15A, PAPLN, CPNE3, RILPL2, FAM114A2, ADD2, ZFTRAF1, HSP90B1, ALDH9A1, GMPPB, MGP, ADAMDEC1, PIN4, DDT, GAL3ST1, SBDS, CKAP2, BOLA2B, PLEKHF1, FHL1, KRT14, TF, PI16, SERPINA3, CCL19, CLSTN1, RPL35A, APOB, SNRNP70, CKAP5, MAGED2, CHD3, ANXA3, RPS2, RAN, MANF, C3orf85, CFI, WBP2, RPL27, ADGRG3, RPS16, AHSG, SDC1, CD209, MPHOSPH10, AFDN, SYPL1, PSMC6, TPM2, STMN1, DNAJC7, CELA3A, PON3, LTBP2, C3, GET3, SPTBN1, UBE2Z, HSPB1, DSC1, SLK, HLA-B, RPS15, ASAP1, MIA, CANX, LRRC8B, NAA15, AGRN, FXYD2, CAPZB, RPS4X, CFL1, APOC3, GCHFR, PRDX2, MTHFD1, RELN, GMFG, EIF3M, MATR3, SPCS3, TUBB, RPL4, F8, MAP7, SAR1A, MYL4, GOLGB1, BTD, EMILIN1, SERPIND1, EIF3B, IGF2, HMGN2, DHX30, DOK3, BNC2, RPRD1B, CHD7, UFL1, APOA4, FES, COMP, AXL, BTF3, SNCA, ARHGEF7, ATP6AP2, MSLN, NPPA, H1-5, FCGBP, TARDBP, HINT1, CTSG, CLTC, FNBP1, SERPINA10, GSTP1, DOCK11, NPC2, ARHGDIA, OLFML2A, UBE2L3, KIAA0513, HCLS1, CFD, USP4, TFAM, MYO1F, ITIH1, HAL, HSPA9, PXDN, RPL26, ELANE, BICD2, PTPN12, SH3GL3, ATP6V1E1, CTHRC1, SERPINA11, DMTN, SEMA3C, KIF2A, ADD1, NUDC, LASP1, COPS8, CRTAC1, MASP1, PSMD14, UXS1, LCP1, RPL8, IGFBP4, MYL9, DKC1, SELENOP, INTS4, PSTPIP2, CHST9, ARHGAP25, MYL6, RPN2, ACIN1, TPT1, CLCN5, BIN1, API5, CRISPLD1, IGFBP6, WDR1, RPL11, GTPBP1, FARSA, HEG1, ANP32E, CAPNS1, ADH1B, HPR, MFAP4, MMRN2, SNRPD1, SYTL4, LAP3, PRRC1, TTLL7, ABRACL, H1-2, PCOLCE2, ARHGAP6, GPT, PTGS1, S100A6, STIP1, TMSB4X, RPS11, RPL10A, CERT1, CACYBP, ASAH1, LRG1, ADAMTSL4, CAPG, AMBP, S100A4, UNC13D, HS3ST3B1, PRDX5, DNAJA2, BMP1, SRP9, TMPO, ANPEP, ADIPOQ, SLC4A1, FAM177A1, RPS3, DTYMK, MAP2K2, ANK1, SNRPA, NAP1L1, AP3B1, HNRNPK, RPLP1, PTMA, GSTM2, IARS1, ECM2, TUFM, CALR, PNP, ABCF1, SFRP2, ANGPTL3, VARS1, ASGR2, FUS, CD14, ROCK2, CCN2, STK26, FAM20C, ANGPTL6, ATP6V1G1, PNPO, ECRG4, UBE2M, PROC, NRP1, ATRN, FGG, SACM1L, ACAT1, ITGA2B, ENSA, DSC3, MAPK1IP1L, SHBG, UBB, APOA2, H4C16, AZGP1, CDHR5, PZP, ST3GAL6, LAG3, PPIP5K2, CMTR1, LMAN1, CCT3, SMG1, DCXR, IGFALS, STOM, MT-CO2, STK24, TNIK, CHMP2A, ALDOA, COL1A1, EEF2, GOLGA3, MYH10, PACSIN2, DLD

Column: 12985_2025_2690_MOESM5_ESM.xlsx-HCV-vs-Ctrl-gene1
Genes (411): DSCC1, PLVAP, SYNGR3, FAM167A, LUM, FHIT, LRRC63, SEMG1, ODAPH, SERPING1, IGFBP3, THBS4, CCPG1, AHNAK2, DYNLT5, TF, STARD9, CFAP251, GABRR2, CMYA5, ITGA7, WNT3, BRME1, AGAP9, DACH1, GLRX5, MEGF11, QPCT, ID1, MARCKS, TCEAL2, ERI2, DCAF12, LIMCH1, DES, CLEC4D, HEPACAM2, FAT1, NABP1, DDX3Y, PROM1, DDAH1, ERCC6L, ATP1B2, ABCG2, TLR5, CLGN, PCDHB15, RND3, EDN3, GUCY1A1, GATA6, FAXDC2, FBXO7, TCEAL9, FLT4, EPPK1, SLC5A11, C4orf36, GBP1, PGA5, GCA, AKR1E2, TRABD2A, FFAR3, KIF11, SLC25A39, TRIM6, ASPM, KLRC2, BATF2, ASAP2, TBXA2R, MFSD2B, FRK, BTNL3, ARHGEF28, SNTG2, KRT81, TJP3, SLC27A2, C4BPA, CEP15, NAMPT, SLC26A11, ATP1B1, ANOS1, NOG, PLIN4, LY96, ESPL1, MOCS1, HTR6, PLSCR4, CACHD1, GAS2L3, TWIST1, CEBPE, IGF1, KRT8, IPMK, CCL2, RDM1, SEMA6B, SOX11, CARMIL1, CLMP, LAMC2, ALOX15, LSMEM1, KIF19, RAB15, GPA33, MPP4, SCUBE3, KIR3DL1, EMCN, ANKRD22, HEMGN, EIF3CL, ST6GALNAC1, DDX11, STON1, KCNAB1, LPCAT2, PLOD2, ELOVL7, ADCY10, AP1M2, MCEMP1, KLF1, HMMR, NT5DC4, ORM1, EDAR, SLC16A14, DMTN, KIF20A, GPC4, TRIM9, GRAMD1C, CLIC6, MAP1A, NCAPG, PTGFRN, LRRC43, KIF4A, ORM2, CRISP2, BBOF1, FKBP1B, NEIL3, SLC22A4, AHSP, RSPO3, CRB1, TESC, ANTXR1, F8, MPL, TLR3, RAD51, PLB1, CLEC12B, TRIM69, LILRA5, FGF2, TRIM71, NKPD1, PRSS57, AKR1B10, KRT5, OSBP2, MATN2, COL4A1, TM4SF1, DEFA1, CCL3, CD274, SIK1, ANKHD1, LMNB1, ESPN, MYL4, DNASE1L3, DCHS1, TPPP, CFAP73, UNC5B, B3GNT5, GPR153, MORN4, CDC20, KRT2, CREB5, DRC1, RAB20, ST6GAL2, SERPINE1, MAOA, GSTM1, INSC, ITGA2, ACSL1, IGF2BP3, TENT5C, NDUFB6, IFI27, CEP170B, TLE2, RHAG, MYLK3, MNDA, ANO5, WNT16, MBOAT2, PTK7, GGN, GFRA2, ARHGAP32, EGFR, HBG1, KEL, SLC26A8, GDF7, PDCD1LG2, CENPE, FBLN2, POU5F1, MYZAP, FCGBP, DNM3, NPAS2, HSD17B13, RPH3A, GAS1, KNL1, PRDM5, OXTR, PERP, FAM3D, FBXL5, ADAM12, BMX, EPHX2, GABRB3, PBX1, OBSCN, RAB3IL1, FRRS1, OSMR, SDCBP, PIH1D2, ROBO1, MFAP3L, ANXA3, CMBL, NEFL, GNG8, SH3RF3, CXCL3, MAP1B, MSRB3, DSC2, COL6A3, FCGR1A, MYCT1, PAPPA, MN1, DTL, HCN3, FRMD4A, NXF3, GJA1, FN1, ETV7, GRIK4, FBXL22, SPEG, CYYR1, OSBPL1A, BEND7, ACCS, SLC14A1, ADGRG6, ALDH3A1, PROS1, MMRN1, NSUN7, IL36A, MAP2, TGM2, GIPC3, ST18, STAT1, SPDYA, NT5C3A, ARL4D, ADGRG3, DPCD, HES1, TFPI, SPC25, ATF3, RAP1GAP, SRPK1, FAM171B, LRP12, PDE9A, IGLL1, COLGALT2, SOD2, PTCHD3, E2F7, F7, DDX60L, ANKDD1A, NAP1L2, P2RY14, FSD1, GBP6, NCR3LG1, DEPDC1, AMH, CD248, SLC7A3, ADAMDEC1, EXO1, CREG2, C1R, GPR15, GYPA, DNAJC6, RNF182, DACT1, PRUNE2, MCF2L, ARMC9, NWD1, CD58, ATP8A2, IL1R1, AVIL, HBG2, ANKDD1B, GREM2, PPFIA3, MMP17, TJP1, NKX6-2, GDF9, MAB21L3, KIR2DL1, CSMD1, ATP2B2, UCHL1, ASPNAT, AQP1, CR1, DPYSL4, SLC7A8, COXFA4L3, CELA1, DLGAP5, CRACD, GRIN2D, COL5A3, MMP28, B3GNT7, FAM151B, CNTN1, SERPINE3, MYLK, EFCAB12, GNG12, TMEM119, CA3, ANKS1B, RNF11, PAX8, TFPI2, ANLN, OR52K1, SLC34A1, PLXNA4, UBE2D1, TWIST2, DDX43, ENAH, NDN, SSTR3, SULT1B1, SV2B, DIAPH3, ABHD17C, HPN, GPR21, NMI, CLC, F2RL3, KCNJ15, GPR37L1, DIP2C, SCX, INSYN2B, CDCP1, CLEC12A, CC2D2B, GK, SMARCA1, GPR82

Column: 12985_2025_2690_MOESM5_ESM.xlsx-HCV-vs-Ctrl-gene2
Genes (431): LY96, ITGA2, DCHS1, SLC7A3, MNDA, GLRX5, LILRA5, SLC5A11, KRT5, MYZAP, MFSD2B, NKPD1, E2F7, UBE2D1, DDAH1, ASPNAT, LAMC2, CREB5, PERP, CMYA5, SMARCA1, GCA, CRISP2, NDN, ASPM, HYCC2, EDAR, MPV17L, KIAA0825, MYLK, EXO1, RNF11, HEPACAM2, OR2A7, ID1, STON1, FAM171B, ETV7, ANLN, TGM2, NOG, GRIN2D, TENT5C, GABRR2, DNM3, GUCY1A1, GPR15, CXCL3, SSTR3, NPAS2, FBXL22, KIR3DL1, KIF11, KRT2, NT5C3A, HBG2, CEP170B, FRK, ST6GAL2, SNTG2, COL6A3, DCAF4L1, ST18, GPC4, DRC1, CRACD, NAP1L2, RSPO3, TRIM71, F2RL3, GPR37L1, KIR2DL1, THAP10, MAOA, BATF2, ELOVL7, ZBTB12, MPL, MAP1A, CCPG1, WNT16, TF, KCNJ15, PRDM5, GFRA2, SERPINE1, THBS4, RAD51, SOX11, TBC1D3F, XRRA1, ADGRG6, SPDYA, HSD17B13, TPPP, ACSL1, CCL3, CEP15, PLVAP, TWIST2, MATN2, FSD1, FRMD4A, RNF182, SOD2, EMCN, MN1, MFAP3L, WNT3, GAS2L3, SLC34A1, TBXA2R, SEC14L4, SH3RF3, FN1, OSBPL1A, HEMGN, SLC16A14, EDN3, ENAH, CD58, RAB15, ATF3, TLR3, ZNF625, NAMPT, SRPK1, C1R, MEGF11, SHISA4, MYL4, KEL, ST6GALNAC1, TRIM9, HTR6, PLAAT5, RHAG, HBG1, ANKRD22, GGN, TCEAL9, TMEM200A, CLGN, GNG12, GSTM1, GBP6, SCUBE3, AKR1B10, PGA5, OXTR, BMX, OSBP2, GRAMD1C, SEMG1, SUCNR1, GRIK4, IGF1, DACH1, STAT1, PLIN4, GYPA, KRT8, ARHGAP32, GPR21, TLCD4, SLC27A2, TKTL1, NEFL, MPP4, IL1R1, MMP28, COL5A3, ALDH3A1, IGLL1, INSYN2B, CD274, DEPDC1, TESC, STARD9, CFAP251, PLXNA4, TEX12, TWIST1, GBP1, OSMR, FGF2, FFAR3, NMI, TCIM, ANXA3, YOD1, GAL3ST4, ARHGEF28, PPFIA3, RDM1, ERI2, GDF9, TRIM6, OBSCN, CLEC12A, POU5F1, LRP12, ROBO1, CC2D2B, FRRS1, GPR153, ZFY, DNAJC6, NWD1, SLC26A8, GAS1, SV2B, MAP1B, PAX8, ANTXR1, FAT1, PLXDC1, CRB1, MCF2L, MOCS1, EPPK1, DLGAP5, PCDHB15, FCGR1A, SLC22A4, SCX, TMIE, DDX3Y, KIF20A, NXF3, FHIT, TLE2, AVIL, UNC5B, CDC20, CDCP1, GREM2, ANKS1B, SPC25, SDCBP, ATP1B1, LMNB1, CR1, KLRC2, GPR82, SLC7A8, ESPN, ADAMDEC1, GJA1, CELA1, PRSS57, TFPI, UCHL1, C4BPA, FAM151B, CLIC6, BBOF1, LRRC63, FAM3D, ANOS1, PROM1, DDX43, CYYR1, KCNAB1, KNL1, PLSCR4, FBLN2, GK, LSMEM1, PTCHD3, GABRB3, COLGALT2, IL36A, ATP1B2, IGFBP3, PLB1, ANKDD1B, GOLGA8M, CARMIL1, PROS1, GATA6, CMBL, PDCD1LG2, ZNF704, FAM167A, SEMA6B, FKBP1B, ASAP2, PRKRIP1, TMEM119, FLT4, SLC14A1, XK, GIPC3, TRABD2A, YAP1, ARL4D, CEBPE, AQP1, DIP2C, CCL2, CREG2, DPYSL4, KLF1, MAP2, HES1, NSUN7, MCEMP1, GNG8, TRIM69, DMTN, TREML4, MMRN1, SULT1C4, F7, HPN, DDX11, COXFA4L3, CNTN1, COL4A1, RAP1GAP, ERCC6L, CA3, TCEAL2, DNASE1L3, FCGBP, FBXL5, GPA33, TJP3, TEKT2, NKX6-2, DTL, MSRB3, TJP1, LRRC43, PDE9A, RPH3A, NCR3LG1, CD248, DIAPH3, MORN4, KIF4A, EPHX2, LIMCH1, SLC25A39, KRT81, IFT56, RBM44, KIF19, NDUFB6, EIF3CL, AP1M2, DEFA1, DES, HCN3, GDF7, PIH1D2, ANKDD1A, F8, RND3, QPCT, DSCC1, P2RY14, NEIL3, MMP17, LUM, PBX1, RAB20, NABP1, SLC35G2, FAXDC2, ATP2B2, RAB3IL1, LPCAT2, ORM2, CLEC4D, TBC1D8B, TTK, TCEA3, MARCKS, DPCD, MBOAT2, ESPL1, SPINK8, DYNLT5, SERPING1, FBXO7, CLEC12B, TFPI2, ANKHD1, IGF2BP3, SIK1, CLMP, ITGA7, TM4SF1, DACT1, SULT1B1, CENPE, SLC26A11, IPMK, EGFR, HMMR, PAPPA, NCAPG, VNN1, DSC2, NT5DC4, INSC, MYCT1, PRUNE2, SERPINE3, ADCY10, PLOD2, ODAPH, PTGFRN, CSMD1, CLC, SYNGR3, ATP8A2, DDX60L, ORM1, IFI27, TLR5, SPEG, MYLK3, B3GNT7, TNFSF13B, ZNF695, PTK7, UNC80, MAB21L3

Column: 12985_2025_2690_MOESM5_ESM.xlsx-chronic_HCV-vs-HCV-gene2
Genes (198): FHIT, AVIL, TKTL1, PSPN, SH3TC2, RCVRN, CFAP57, ZNF665, PCDHGC3, PDE9A, RNF182, UBE2D1, CLEC12B, CHST6, TNXB, MAP2, GPR34, LRRC63, MAP1A, TDRD6, C4B, PLPP3, SERPING1, DNTT, TRPV6, CLVS1, MMP1, F2RL2, ADAMTS2, PRSS50, MAST4, IGF1, UNC80, TMEM63C, MYLK3, H2BC9, RBM44, SSTR3, IL33R, YOD1, SPP1, DAAM2, ZNF462, PLSCR4, ARL4D, MEGF11, HORMAD1, FXYD7, PLAAT2, EXOC3L1, FRK, KIF19, CR1, GAS2L3, MLNR, SEMG1, ZC2HC1A, SIGLEC12, EFCAB5, STON1, MAB21L3, CCL3, CSF2RA, RPRM, ARG1, B3GNT7, FGF9, CNTNAP3, DPYSL4, ASPH, HOXA4, CLHC1, C4BPA, GTSF1L, DRC3, TBC1D3F, PPIAL4C, DACH1, NDRG4, P2RY1, PPP2R3B, PRUNE2, SNTG2, EPB41L4B, BAIAP2L2, C3, IL10, SLITRK4, ARHGAP20, GDF9, MYO6, MYO10, CLEC12A, ITGB8, PKP2, CA3, GALNT14, RAP1GAP, SHC2, SDS, KCNJ11, VEGFC, CAPN13, INSC, TWIST1, MYOM2, RFPL4A, UNC5B, AEBP1, PROK2, LRGUK, PAX8, PCDH1, TRIM9, SLC52A1, GPX3, CAPNS2, DSC2, TNFRSF17, PROM1, DYNLT5, DAZL, MINAR1, CXCL3, ST6GAL2, WNT16, FAM3B, PRLR, SOX5, MMP17, SIGLEC6, PPFIA4, FTCD, TMPRSS3, PCSK1N, ADAMTS5, MAK, FRRS1, MSH4, DDX11, ANOS1, LAIR2, HMMR, SH2D4B, KIR3DL1, ECM1, NEBL, LIN7A, ATP1B1, SERPINE2, DNAJC6, ITGB4, SYCP2, KLRC2, VNN1, NPR3, GNAZ, PDE6H, ARHGEF10, GRIK4, UNC13C, DIAPH3, OSBPL1A, VLDLR, SULT1A2, FCER1A, TMEM163, TLCD4, GPT, COL5A3, SULT1C4, ORM2, MTSS2, PTGFR, SLC16A4, S100P, GYPA, PADI6, MMP28, ENAH, SHROOM2, POU5F1, CCDC144A, ZP1, SCN3A, TNFSF15, MYCT1, SGIP1, ASPNAT, PLPPR4, HSPG2, FAM167A, SLC14A1, SLC7A11, SLC5A11, SIK1, PRDM5, IPMK
